Paper: PMC11462934
Gene lists read by software from the paper's tables and supplementary files (Rummagene). Names were converted to human gene symbols, whatever the organism studied; row order is not kept.

Column: CAS-115-2862.nxml-TABLE_1-Approved_name_human
Genes (16): ACTB, ACTL6A, ACTR6, BRD8, DMAP1, EP400, EPC1, ING3, KAT5, MEAF6, MRGBP, RUVBL1, RUVBL2, TRRAP, YEATS4, ZNHIT1

Column: CAS-115-2862.nxml-TABLE_1-Unnamed_3
Genes (7): ACTL6A, BRD8, DMAP1, RUVBL1, RUVBL2, SRCAP, YEATS4
